Source: Rummagene, which extracts columns of genes from supplementary tables. Genes are given as human symbols even where the study used another organism, and not in the table's order.

Genes (27): ABHD17C, B3GNT3, C1orf210, CD2AP, CREB3L1, DAW1, ELF3, FA2H, FUT1, GALNT3, GSKIP, HID1, ICA1, KCNH8, MANSC1, NKAIN1, OCA2, OVOL3, PCDH1, RALGAPA2, SH3RF1, SMIM31, TANGO6, TBXT, TMEM132E, TNFRSF11A, VILL
Column: fmolb-08-810864.nxml--Gene_symbols
Caption: GEPIA, we obtained 100 similar molecules which had no overlap with the previous result (**Table 2**)  Similar and interacting genes to TMC5 by GEPIA and STRINGCCDC186CORO2AGPRC5AMYRIPTMEM125TMEM87B

Genes (17): BAIAP2L1, BNIP5, CD46, DNMBP, DRC9, EPCAM, FAM216B, GALNT4, KCNK9, LIPH, MCU, PDXDC1, RASEF, SHROOM3, TBC1D30, TMEM150C, TSPAN15
Column: fmolb-08-810864.nxml--Unnamed_1
Caption: GEPIA, we obtained 100 similar molecules which had no overlap with the previous result (**Table 2**)  Similar and interacting genes to TMC5 by GEPIA and STRINGCCDC186CORO2AGPRC5AMYRIPTMEM125TMEM87B

Genes (16): ACSL5, BCL2L15, C9orf152, CEACAM6, EPS8L3, GALNT7, KCNMB1, LLGL2, MISP, PLEKHS1, RBM47, SACK1E, SLC35A3, TC2N, TMEM171, TSPAN8
Column: fmolb-08-810864.nxml--Unnamed_2
Caption: GEPIA, we obtained 100 similar molecules which had no overlap with the previous result (**Table 2**)  Similar and interacting genes to TMC5 by GEPIA and STRINGCCDC186CORO2AGPRC5AMYRIPTMEM125TMEM87B

Genes (14): AGR2, CALHM2, CFAP70, CGN, DYNLT5, ERN2, FRK, GCNT3, LHFPL7, LRRC71, MST1R, PLS1, RHPN2, SLC37A1
Column: fmolb-08-810864.nxml--Unnamed_3
Caption: GEPIA, we obtained 100 similar molecules which had no overlap with the previous result (**Table 2**)  Similar and interacting genes to TMC5 by GEPIA and STRINGCCDC186CORO2AGPRC5AMYRIPTMEM125TMEM87B

Genes (11): ANKRD66, CALML4, CLCNKA, ERP27, FUT2, GFPT1, MUC1, PLPP2, SLC44A4, TJP3, TMEM212
Column: fmolb-08-810864.nxml--Unnamed_4
Caption: GEPIA, we obtained 100 similar molecules which had no overlap with the previous result (**Table 2**)  Similar and interacting genes to TMC5 by GEPIA and STRINGCCDC186CORO2AGPRC5AMYRIPTMEM125TMEM87B

Genes (11): ANKUB1, CAPN8, CLIC1, ESCO1, FUT3, GMDS, MUC13, PPP1R17, SMIM22, TM9SF3, TMEM221
Column: fmolb-08-810864.nxml--Unnamed_5
Caption: GEPIA, we obtained 100 similar molecules which had no overlap with the previous result (**Table 2**)  Similar and interacting genes to TMC5 by GEPIA and STRINGCCDC186CORO2AGPRC5AMYRIPTMEM125TMEM87B

Genes (11): ARHGEF38, CASZ1, CMPK1, CTSE, GPR137C, MUC3A, PRR15L, SLC30A4-AS1, SPACA4, TMC5, TMEM45B
Column: fmolb-08-810864.nxml--Unnamed_6
Caption: GEPIA, we obtained 100 similar molecules which had no overlap with the previous result (**Table 2**)  Similar and interacting genes to TMC5 by GEPIA and STRINGCCDC186CORO2AGPRC5AMYRIPTMEM125TMEM87B

Genes (9): ATP2C2, CATSPERB, CNGA1, GPR162, MYO5C, PRSS8, STK39, TMCO1, TMEM62
Column: fmolb-08-810864.nxml--Unnamed_7
Caption: GEPIA, we obtained 100 similar molecules which had no overlap with the previous result (**Table 2**)  Similar and interacting genes to TMC5 by GEPIA and STRINGCCDC186CORO2AGPRC5AMYRIPTMEM125TMEM87B

Genes (7): ATP8B1, CNGA3, GPR35, MYO6, ODAD1, TMCO2, TMEM63A
Column: fmolb-08-810864.nxml--Unnamed_8
Caption: GEPIA, we obtained 100 similar molecules which had no overlap with the previous result (**Table 2**)  Similar and interacting genes to TMC5 by GEPIA and STRINGCCDC186CORO2AGPRC5AMYRIPTMEM125TMEM87B

Genes (6): CCDC186, CORO2A, GPRC5A, MYRIP, TMEM125, TMEM87B
Column: fmolb-08-810864.nxml--Unnamed_9
Caption: GEPIA, we obtained 100 similar molecules which had no overlap with the previous result (**Table 2**)  Similar and interacting genes to TMC5 by GEPIA and STRINGCCDC186CORO2AGPRC5AMYRIPTMEM125TMEM87B

Paper: PMC8792843
